Paper: PMC4406280
Gene lists read by software from the paper's tables and supplementary files (Rummagene). Names were converted to human gene symbols, whatever the organism studied; row order is not kept.

Column: v1.xml-Table_1-Gene
Genes (6): CCNA2, IRF1, FYN, PTPN11, JUN, FRZB

Column: v1.xml-Table_2-Upstream_regulator
Genes (5): RB1, TP53, E2F2, HRAS, NOTCH1
